Source: Rummagene, which extracts columns of genes from supplementary tables. Genes are given as human symbols even where the study used another organism, and not in the table's order.

Genes (631): EPHX1, CRABP1, BCR, SLC20A2, IRX5, TEF, NUP62, CEBPA, ANKRD33B, CRIM1, PFKFB3, RGCC, SPON2, PEX11A, GPSM1, PREX1, ADAM19, ZNF367, CTH, COL4A5, DHRS4, MGST1, PRKRA, CSRNP2, ELOVL6, BEND6, CDS2, IL17RD, FABP5, TNC, SCD, ITPR1, DIAPH3, KRT5, PI15, RBMX2, NSD2, TRARG1, MYBL2, HSBP1L1, CLDN1, ACAA1, AMIGO2, MAP1A, RIDA, TRIB2, CAMKK1, KRT6A, SEMA3A, ENO3, YAE1, ARL4C, SLC7A2, DHCR7, PTPRF, CFB, CPEB2, DES, HSD17B12, GNG2, ATP1B1, CAPN10, RRAS2, POSTN, ASPA, PIK3R1, ADCY7, PERP, PRR11, RAB23, DMPK, ZYX, KCTD17, C1S, TPMT, CHAC2, PCOLCE2, PHF11, PRKCA, CCDC80, GRK5, MCCC1, DSC2, RARRES2, APOA1, RASL11B, GRIA3, ACAA2, PDLIM5, VGLL3, RDH16, POLE2, FLNC, USP11, FGFR3, MMP16, MLXIP, SNX10, VASH2, APLP1, FADS2, CEP83, SERPINB5, GFPT2, DEPDC7, SERPINE2, ZNF853, SNTB1, APLN, MGP, GLUL, ARHGEF40, CNKSR3, SFXN3, THRB, PLXDC2, SMAD2, F2RL2, KIFC3, TNFRSF8, FOS, ADAM12, TRIM63, UNC119, MGLL, HNMT, PXN, GREM1, CA5B, MLLT1, CLIC1, APH1B, ARID5B, LPL, ACSL4, CD163, UBQLN4, EIF4EBP3, CCL19, MAFF, TMEM135, ARHGEF3, SFRP2, VASH1, ERF, FLNB, GBE1, MT1A, ZNF365, RASL12, NFIA, PEA15, SPON1, RAI14, AQP3, CBR3, S100A12, SFRP5, NAAA, ATOH8, STMN3, TMEM86A, BOK, SF3A2, ANGPTL4, SORBS3, SEMA3D, SLC5A6, SLC30A1, SLC10A4, PDE3B, CAVIN2, COQ8A, ACSS2, VASP, ZDHHC2, GDI1, ACER2, TECR, IRF2BP2, FAM227B, AJUBA, ENAH, ECH1, FGF10, SMAD9, CNN1, FST, TNMD, MMP9, CTSL, PECR, LOXL3, RHBDF1, S100A8, LMCD1, BPHL, DHRS3, PTGIS, DUSP4, GPR27, TUBB2B, S100A9, TSPAN14, ROR1, GLT8D2, LVRN, MIDN, ALDOC, DUSP16, PRR5L, PENK, BAG2, ADM, SLC9A6, CRYBG3, PON2, CIART, PTGDS, TMEM54, AGT, PEG10, TMEM231, SORD, PHLDA2, CHST11, MTUS1, ABHD5, PALLD, DDAH2, COL5A3, NEK2, THBS3, NR4A3, NHERF2, ZDHHC18, ACE2, ADIPOQ, ID3, LURAP1L, FADS3, PPP1R18, CCSAP, GRTP1, CIDEA, IFFO2, GPX3, DBI, LGALS3BP, PLEKHO1, MYH9, TNFRSF12A, FBLN7, SOD3, GPR68, GPR180, SMTN, TINAGL1, SELENOP, ZBTB16, ANKRD9, C2, SGTB, PAX1, PC, PLA2G4A, IFIT2, GALNT16, COL3A1, PLD2, TBX2, SULT2A1, EEPD1, CC2D1A, S100A1, GPNMB, ADIG, IFI44L, SFRP4, ITGB8, PKDCC, SELENBP1, LRRC32, STXBP2, DYNC1I1, SAT1, ARMCX2, SMIM13, ARRB2, MARK2, CIB2, LASP1, ISG15, STARD4, PKD2, ATP2B4, ITPKB, BMPER, TAX1BP3, ADIRF, ECI1, RFLNB, FHL2, PDGFC, HECTD4, ARL4A, HRH1, PPP1R3C, SRPX, ACACA, ENPP2, LAYN, THRA, LAMC2, NEO1, TUBA1A, HSD17B14, MYOF, FASN, C1QTNF2, NET1, PLAUR, FMO4, GAB2, SYDE1, FABP4, TMEM177, CEMIP, LPCAT3, EGR1, CYGB, EPS8, ACOT7, PLBD1, PCSK6, GPT, ZBP1, HCFC1R1, IRF7, ATF3, ALCAM, DENND2B, ADAMTS1, PLXNA1, PRKAR2B, PLSCR3, FZD4, MAL2, PLAT, RBP1, CD248, SESN1, CYTH1, ICOSLG, IL1R2, IER3, GHR, CSF1, SMAP2, GCAT, RARRES1, GPRC5B, LAMA2, NEXN, MYL9, LPP, MLLT11, IFI44, OXCT1, CPT1A, MLF1, CLCN3, ALDH1A1, LTBP2, SLC5A3, HTRA3, ENOX2, NCS1, CXCL16, MAOA, BACE2, ODC1, DYDC1, STXBP1, LUM, SGK1, LRP8, ARHGAP18, RNF24, SERTAD2, EOGT, IRF2BPL, TET1, FXYD3, CBR1, IFT172, MOCOS, RTN2, ACSS3, ANXA4, PDGFRL, FGD5, KLHDC8B, SLC16A7, ITGA7, TMEM255A, EGLN3, MGST3, NKD2, WFS1, USP18, SEC14L2, KCNK12, TIMP1, PHF7, KLHL29, TSC22D3, HOXC5, FN1, MMP1, C7, ISOC1, HNRNPH3, CDIP1, SH3GL3, CD36, PLEKHB2, THBS1, HSD11B1, PTGR1, PLSCR4, POLR3G, ARID1B, LOXL4, DTX3L, ARNT2, NES, PPP1R1B, STMN1, TUBA4A, REXO1, TGFBI, TXNRD1, SERPINE1, PPM1H, PARP8, ACTB, COL17A1, ENG, ME1, CASP10, ELOVL7, DYNLRB2, ORMDL3, STK17B, MSANTD3, FCN2, TBC1D4, OMD, FABP3, FLVCR2, TXNIP, TCEAL1, DLG5, IL6, FOSL2, GALNT15, GPD1L, GPD1, MTSS2, TST, CCL2, NFIB, SYBU, EEF1AKMT2, ODAD4, COL11A1, ADH1C, LIPE, DDAH1, PLAU, BST2, TSC22D1, AACS, BATF3, SLC16A2, FN3K, CISH, LAMA3, NUMBL, USP13, APOE, DGAT2, VCAM1, ACYP2, SNCG, PELI2, FMOD, C1RL, KIF1C, TRIM47, PPARG, NETO2, AGPAT1, ACTN1, MAP2K3, SOCS3, SLC2A4, TMEM63B, ALDH5A1, MYADM, METTL27, THRSP, DDIT3, RETSAT, SLPI, RGS17, IFI6, AQP11, PRKN, KLB, CLU, ERRFI1, GATM, PTGFR, UGP2, ABCA1, ACLY, BLOC1S3, ADAMTS6, ACKR4, ITGA9, CAT, CCN4, DUSP14, SLC25A29, CD44, GULP1, IL11, PAK1, CALCRL, ADAMTS18, DHX58, SH3BP5, ID2, MAPK7, SMPDL3A, DENND6A, IQGAP2, IFIT1, CAMSAP2, DACT3, FAM20C, AVPI1, JUND, SCARA3, BASP1, SCARF2, IFIT3, KRT8, PNPLA2, KAZALD1, PDE7B, CYP27A1, MEIS1, SSH2, FKBP5, S1PR1, PIEZO1, FIBIN, EFEMP1, TTPA, MTMR4, DUSP6, LYST, TMEM59L, ADAMDEC1, NRG4, FXYD5, KIAA1614, AHI1, CDK5RAP2, TREX1, ACTG1, APCDD1, PTX3, KLF9, ADGRA2, PGLYRP2, STARD7, UCHL1, MX1, DPT, FAM107B, ZNF516, CLIP2, GGACT, ABL1, RPL22L1, PDK4, LBH, LDLR, NT5E, KCTD3, RGS20, EGFL8, CAMK2N1, DKK3, DOCK7, PLXNA4, EPB41L3, MDH1, SMAD6, NCK2, SFN, MAP3K8, PHYH, PDE1C, RTP4, SLC41A1, DNAJA4, PLIN1, EPSTI1, PCBP4, CEACAM1, COX7A1, ADAMTSL1, UGCG, ACSL1, RAP2A, TEAD4
Column: 40104_2018_292_MOESM7_ESM.xlsx-DE_mRNAs-Unnamed_11
Caption: groups, 9191 mRNAs, 430 lncRNAs (including 208 annotated lncRNAs and 222 novel lncRNAs), and 21**7**  List of differentially expressed (DE) genes for D8 vs D0. Gene ID, fold change, gene name, biotype, and position of differentially expressed mRNAs, lncRNAs, and circRNAs between D8 versus D0. (XLSX 206 kb)

Genes (1430): CCDC28B, SPA17, JUND, RAP2A, LMOD1, RRAS2, IQGAP2, INSR, ARMC10, NUDT2, MYC, LMCD1, PELI1, YPEL3, PGLYRP2, SLC5A6, ARF6, AIFM1, TMEM51, KLHDC3, EMP3, DAAM1, RGL1, ITGA6, USP25, CC2D1B, ACTR3, SNTB1, ENAH, CAVIN3, DDX55, SERPING1, MLLT11, TNMD, TAGLN2, FLVCR2, TRAPPC6A, PDE3B, CRTAC1, PCED1A, IFIT1, PPP1R12A, HSD17B12, VCAN, TSTD1, CEP68, ACOT9, FER, GPR157, BATF3, CLIC1, PPIF, METTL27, STBD1, WHAMM, FLNC, RB1, CENPO, PPM1H, RND3, TMEM63B, ENC1, MBNL1, SQSTM1, NDUFAF1, IGF2R, ACAD11, PLPP5, PLK4, PHF7, SLC7A2, RHOU, SLC2A3, TUBB6, TPMT, ITGB1, RACGAP1, ASPA, PPP1R18, GPNMB, RASSF4, LMO7, CTSH, SNCG, SIAE, ZBED2, SLC7A11, CPED1, STK10, SLC26A11, DOCK7, ZNF770, PELI2, PHF11, ACAA1, FJX1, MMD, PGF, TUBB, TRIB3, PXDC1, MED27, TUBA1A, GK, PLPP7, TXNIP, HRH1, GRAMD2B, ALDH3B1, UBQLN4, SLC26A2, DENND1B, STAC, PLD1, PARP8, BAD, GNB4, EFHC1, PPAT, FABP4, H2BC5, FADS3, KIF20B, ETFRF1, IER3, BORA, FLNB, TEX30, FXYD3, HBQ1, LONRF3, CKS2, IGFBP5, PLS3, DZIP1L, DBN1, ITGA8, HSPB1, RIPK3, KLF7, PPP1R3C, LIMCH1, S100A8, TTPA, ZNF444, HK2, MANSC1, SEPTIN7, NES, ESYT2, DHRS3, DYNLRB2, PALMD, DAAM2, ILK, TDRD7, STEAP3, CDC25C, OCIAD2, ANKRD10, EEPD1, ITGB3, NFIA, ARL2, FITM2, CRIM1, BIRC5, NID1, CYSTM1, MTSS2, TGFB3, HMOX1, CDCA3, TRPT1, S100A6, SPIDR, SMAD3, RASL12, DSC3, GNG14, CCNYL1, CNN1, CCDC71L, IKBKG, CRISPLD2, KLF15, GUCY1B1, LPP, IL1R1, SCPEP1, CYP27A1, SGO2, FOXO3, CISH, MND1, SLC22A17, MKX, SIK1, CD36, PEX6, NEIL2, MYH10, ZNF217, ALDH1A1, EPHX2, UNC119, DKK2, TTYH2, GSTO1, FPGS, GGT7, CAMK2N1, ORMDL3, TMEM86A, LIN9, TRIB2, PCK2, SHOX2, RIPOR3, AVPI1, CLIP4, SGO1, SYBU, TBC1D16, DOCK9, PYGB, PLS1, SHPK, RAI14, CARS1, DEK, GSDME, ANXA6, ANTXR1, FERMT2, POFUT4, PRIM2, CD248, SORBS3, EBF1, PKIA, ITSN1, HSPA4, EGFL7, ARPC3, ZNF404, SEMA3C, TPM4, CCHCR1, CTHRC1, ERO1A, TGFB1I1, PRKAG2, NIPSNAP1, CSRP1, PSD3, SMURF2, EPHA2, TXNRD2, ARL6IP1, FLYWCH2, ACP6, SRPX2, COQ8A, DGAT2, WDR4, TREX1, FAM227B, COL5A3, ST3GAL1, CALD1, E2F1, TMEM43, PRR13, GULP1, SFXN3, TGDS, PTGDS, TET1, TACC1, TMEM245, COMTD1, MICAL1, ALDH9A1, MTUS1, SQOR, ATXN3, CRYL1, ARL4A, CDS2, SVEP1, F11R, PIAS3, MASTL, GRN, CTH, SVIL, SLC2A8, AGTR1, HSD3B7, PLXNA1, ACOX1, CAV1, PERP, DEPDC1, ZNF365, RFLNB, RUNX1, NTAN1, SYDE1, DUSP4, ZNF671, EBPL, PRR11, PDLIM7, CENPT, SMTN, CNN3, PBK, MYL6B, RIDA, ANGEL1, GASK1A, VCL, CRIP2, RPIA, SLFN11, EHD4, GSTA4, MACF1, MAOA, RHOB, MMP23B, FGGY, PSMC3IP, UBE2T, TUT1, JPT2, EMB, NECTIN3, MLH1, OCEL1, PACSIN3, TUBB2B, ADH1C, ATRIP, ITM2B, KIF1C, AHCYL2, GCAT, PEA15, ALDH1B1, COL3A1, UGT1A6, GABARAPL1, KLF9, FKBP5, MCM5, MRGBP, IFFO2, CRABP2, CCNF, SRR, STMN1, BCAS4, RNASE4, EPB41L3, PFN1, EPHX1, TBCB, TMEM177, TTLL3, MYH9, LONP2, LRSAM1, ARID1B, VARS2, CCBE1, S100A16, CYS1, NCKAP1, SCFD2, VIM, TGFBR3, MEIS2, LPL, GCDH, ABHD8, TPD52, KIF15, BTG1, CD46, TLCD2, PTPMT1, ZNF397, KRT10, TTC14, DUSP6, GDF15, ARPC2, PAWR, OSBPL9, DYNC1I1, INCENP, DYDC1, CEP152, SACK1D, SPRN, TMEM254, FHL2, SYNJ2, DEPDC7, LAMA4, ZCCHC24, CTNND1, REV3L, KIF22, YAP1, IGF1, SEPTIN10, ELN, SLC16A3, TWIST2, PEG10, MMP1, ALDH6A1, LGALS1, MTCH1, CCNA2, JUN, PPP2R3A, TPX2, ANKRD39, PTPRJ, SYDE2, CKAP2, NDC80, ADAMTS4, TPM2, GALNT15, MTBP, ERCC6L, FOXP1, TAF1C, CD163, S100A1, RTN4, PRXL2B, DUSP14, MICAL2, ACKR4, HOMER3, TMEM120B, AP5Z1, RPS6KC1, ARMC6, CBR4, WBP1, PRKN, VWA5A, CAMK2D, OTUB2, PLEKHB2, SMC4, UHRF1, TULP3, TTK, CERS4, PDCL3, GLRX, KCTD3, PKDCC, EXOSC1, DMPK, ZMYM6, UBE2M, NEXN, CENPW, MYL9, POLA2, CAST, ARHGEF25, SELENOP, RASSF3, PEX3, VOPP1, DAPK3, CBX3, SESN1, PIM1, NRAS, FGF10, CDK17, KIF23, AMOTL2, KIFC1, CSF1, MAP1A, TMEM135, FSTL3, MTMR4, SFRP2, NGF, TUBA1B, TES, TMSB15A, NHLRC1, PPARD, STEAP2, BUB1, CLIC4, ISG15, LITAF, YWHAZ, FAIM, TMEM205, PTPRF, SYNPO2, PCGF5, MYOF, C1S, CAPG, ITGB8, HELB, PLSCR4, SLC37A4, FAAP24, ACTN4, FTL, TOP2A, MT1A, RNF151, KRT5, PTBP2, TENT5A, DECR2, THBS1, FAM13C, RRM2, ALDH2, GSDMD, SRF, ALCAM, INHBE, TK1, EEF1AKMT2, OSBPL5, SDHAF3, EGR1, CCL2, SPATS2L, CFL1, ENO3, PAK1, JAK2, PDLIM1, ACSL1, SAMD4A, MAP1B, PDK4, ADAMTS9, FMO4, NCS1, STX7, FBXW9, PRRX2, ENHO, NCAPG2, CCL19, MAPK7, CALCRL, NAAA, FZD2, SWAP70, BTBD10, SLC9A6, TRIM59, ABCA1, SEMA3A, CENPK, NUF2, TNFRSF12A, FGFR2, CAP1, LTBP2, RALA, GMIP, CDKN3, CASP10, TBC1D4, MFAP5, PIMREG, EHBP1L1, IFIT3, ECT2, S1PR2, TCF19, RAB23, PIGB, SMYD4, ATF3, AURKA, S1PR1, MCCC1, SEMA3D, TTC38, ARMCX1, RBP1, PBX3, OTUB1, ZNF385D, PDE5A, B3GALNT2, ARHGEF3, ANP32E, CD47, CCDC112, TPST1, RRAS, CLSPN, GARIN5A, AK1, IRF2BP2, RTN2, DNAJA4, LYST, NIBAN2, POMGNT2, MYLIP, KLF4, RNF34, FGL2, SESN3, CEBPA, MYO1C, COL4A2, NCAPH, TMEM65, TMEM68, RAB11FIP5, KLHL24, LAMA2, CHST2, SNX21, ARHGAP11A, WNT5B, SLC25A30, SGK1, ELOVL7, ANKZF1, ECHDC2, SLC33A2, ATP10A, GTSE1, SLC38A5, PPARG, SDC2, SMOX, NT5E, HUS1, RASA1, STK38L, NRP1, PDE1C, MCCC2, CPT2, PDP2, TENT5C, PHLDA2, CRABP1, SH3GL3, FBLIM1, TP53INP1, SERPINB5, GLUL, MAN1C1, EIF1B, FABP5, PCDH18, UGCG, CADPS2, CENPI, CD151, SLC8A3, PITPNC1, CRY2, TPBG, CUTC, LXN, APEX2, ANG, COL11A1, DIAPH3, S100A9, KIF20A, TMPO, POLE2, PLEKHO1, ACTB, KIF4A, CGNL1, C7, GNAI2, YWHAH, SOCS3, LYPD4, MAFF, PLCB3, MAP4K5, CENPU, TNFRSF21, SULT2A1, TINAGL1, C1QC, IFITM1, RUFY3, STC2, BMPER, RALB, GNG12, FES, IVNS1ABP, NFIB, SLC16A7, PLD3, FHL3, RIN2, HIVEP2, SLC2A1, LDHA, CDC50B, CEP55, LMNB1, CLPTM1, LOXL3, H2AZ1, KPNA2, PTPN1, CPEB2, DCK, ARHGEF17, CCDC106, CDC20, GYG1, PLAU, CXCL16, AVEN, GPX3, GAB2, ANKRD33B, SPON1, LYRM9, MAST2, SMAD2, MEF2C, PLXNC1, DEF6, RBM3, ADAMTS6, MYO5A, RITA1, ERF, CNPY4, BARD1, MTHFD2, TMT1A, MSN, LRRC59, NAP1L5, GHR, TMEM109, HAUS4, MRPL34, DNPEP, ZSCAN16, PALM2AKAP2, BAG2, TPST2, PKIG, SKA2, ACSF3, COMP, CENPN, DACT3, LRRN4CL, CAMK2G, LASP1, CALR3, FMNL3, DAXX, POLE, ARSA, CEMIP, GXYLT1, ING2, ELOVL5, MTURN, CAV2, SYTL4, ARRB2, MMP14, CENPL, LAMP2, RGCC, SLMAP, OLFM1, WDR44, WDR1, NOB1, ODAD4, DES, PECR, MAP2K1, PRKAB2, PEX11G, SHCBP1, MORN4, TUBA4A, ADAM33, MFSD12, CCDC167, PRKD1, TRIP6, SELENOM, EDNRA, PTX3, ANGPTL4, PAFAH1B1, NFKB2, CNN2, EMD, KNL1, ZNF35, PCSK6, CTSF, PDPN, TTC9, ERRFI1, EMILIN2, TCEA3, BOK, DSTN, RFWD3, DLGAP5, STAT2, DNAJC17, RGS17, OSTF1, LGALS3, TUBB4B, RBL2, EZR, B4GAT1, ORAI2, FZD4, PINK1, ZNF667, MANBA, LRRC32, TRARG1, MGAT5, CORO1C, PTDSS2, FLRT3, DDIT4, NT5DC2, PAXBP1, PALLD, ARHGAP29, S100A10, RELA, GNG11, SH3PXD2B, AGT, FAM177A1, SPC25, VASH2, VASH1, WWC2, MCM3, ZBTB43, PI15, ABCC9, KLHL42, ZDHHC2, DCPS, PLAC9, FASTKD5, ZNF219, PNPLA2, GNG2, HMMR, LAMB2, RMND5A, PDE7B, APCDD1, PRUNE2, LMNA, CDCA7L, PRKG1, CCN2, PCSK5, ANKRD44, F3, CAT, GAS1, VEGFA, RAB42, GJA1, MX1, CEP19, WDR76, PIGS, PTGFR, PDGFRA, NIT2, PDCD4, RDH16, SLC2A11, KIF2C, KBTBD7, SFRP5, FRYL, GAA, KIF11, MAFB, BUB1B, NFYA, ADIPOQ, ORC1, PLXNA4, UBE2C, ESCO2, GSTK1, GAS6, SPDL1, UBA6, DDAH2, BST2, DPYSL2, LIPE, ARHGDIA, NCAPG, IL13RA1, PCLAF, ATF5, ADCY7, AQP11, OSCP1, HSD11B1, PDLIM2, NUAK1, LGALS3BP, EEIG2, PLBD1, PTGIS, TCF7L2, ADAMTS18, COL8A1, PPP1R14B, KIF1B, RNF125, TMEM119, USP53, PCK1, PRC1, CD207, ICOSLG, CCND1, ACACA, SLC17A9, MACROD1, ACTG2, SERTAD3, NUP62CL, TST, PEX5, CCDC28A, LRP6, NETO2, MAD2L1, AEBP2, TYRO3, COX7A1, RETSAT, KIF12, RIMKLB, SCD, DDIAS, CCSAP, RHOC, MYADM, GPR68, ARHGEF2, LSM2, NXPH4, CENPE, FIBIN, PSMB8, TNC, SPRY2, SMC2, PIGT, CIAO1, AXL, CROT, TPM3, CDC42EP3, ASB6, SLC16A2, ABHD5, DPT, MSRB3, CLDN1, COQ2, ARMCX2, SDHAF2, TMCC1, NEIL3, CASP8, HSBP1L1, ZSWIM7, GPM6B, HACE1, COASY, GSTZ1, VCAM1, TCEAL1, ANK2, TBC1D8, ROR1, CCN1, GBP1, FBXO32, KCTD9, IFI6, INO80C, DDAH1, CBLB, CRYAB, GALE, NME1, ACBD4, TSC22D3, RGS2, TPM1, CENPF, B4GALT1, LRP11, SERPINE1, RP2, FABP3, CFL2, STON1, ANKRD23, FAM111B, CCNB1, ZNF568, LBH, MGST1, AQP3, ARPC4, ACSS3, TAGLN, MYBL2, NINL, FAM13A, LTB, CDC45, NEK2, CPM, C2, SLC5A3, ANLN, RPA2, RELL1, KBTBD2, FLOT2, IL1R2, CENPH, CCNB2, GXYLT2, SRPX, JADE1, GRTP1, KLB, ACTG1, FANCD2, TAMALIN, DYNC1I2, NSD2, CIP2A, RAD54B, PTPN4, ECI1, NREP, ATP2B4, PMF1, COL6A3, TAX1BP3, FAT4, HNRNPDL, SLC2A4, ZC2HC1A, CAPN2, INHBA, GFPT2, FAM199X, PDLIM5, GNB1, GPD1, ZRANB3, PDK3, CHST3, RASL11B, EZH1, NEDD9, SFRP4, ADAMTSL1, SNRK, TJP2, RIOX2, ANGPTL2, SOD2, LOXL4, ASF1B, EPS8, CREG1, IFT43, ARID5B, KRT6A, ACER2, PM20D2, LUM, EGFL8, PEX11A, KAZALD1, DNAJB4, KLHL15, TNFAIP6, NCAPD2, ITGA7, MTA3, TSPAN10, FAP, CDKN2C, TMSB4X, KLF6, UCHL1, CLTB, ISOC1, COL17A1, VASN, RUSC2, CDKN2D, TRIOBP, LPCAT3, RFC3, WDR19, FSCN1, PIK3R1, PLEKHF2, S100A12, COL4A1, PPP1R35, CHAC2, PTK7, GTPBP2, EPDR1, ACTN1, DSC2, SLIT2, ARPC1B, CIART, TNNC2, TRIM3, RAD51, IQGAP1, KIF2A, CDK14, KCNJ8, ACVRL1, UBE2S, MTR, MYL1, KNTC1, CD109, EGLN3, THRSP, SMAP2, EFNA1, PLP2, SPC24, SERPINE2, HIRIP3, APOE, HABP4, LPAR1, RAP1B, SLC1A3, COLEC12, YAE1, NUPR1, CCDC102A, CRELD2, PLEKHA2, ARPC5, TLN2, CTSC, ATP8B1, PHYH, ADIG, IL33, CLIP2, FAM117B, SAT1, TRIO, PDXK, ZNF593, LYRM2, MELK, PCBP4, TMEM242, GINS4, ARNT2, NQO1, KIAA1614, ACOT7, KIF5B, FXYD5, RNF24, CHD5, CPXM1, IFFO1, EPHA4, SKA1, PXN, GPT, SLC38A1, GPSM1, TP53I11, TAF4B, FBXO5, ITPR1, IRAK3, RAD51AP1, SPP1, MCU, ATL3, ZBTB16, FOS, PGAM1, AGBL3, RESF1, PSPH, UACA, NEDD4, WNT9A, CMC1, ZNF503, CDC42SE1, ARHGEF40, ACAD10, NEU1, PLIN1, ANXA2, CALM1, DNA2, PABIR1, CDK1, CCDC126, AOX1, NEK9, ARL4C, KCTD10, SHISA4, PRKRA, AASS, FHL1, PRKCA, SIK2, SLC41A2, ZNF367, DENND2B, CDC42, ESYT1, IFI44, CA12, ZNHIT6, CDC73, CXCL14, PPP2CB, PCIF1, CDK5RAP2, POC1A, FCN2, EZH2, TM4SF1, VGLL3, CDC42BPA, IL17RD, PLAUR, PRTFDC1, ACVR2A, GDI1, ZBTB10, ARRDC4, CFB, ABRAXAS1, EXOSC6, HADH, GGACT, DDB2, ACTA2, PRICKLE1, SNAI2, IL11, BCAR1, PLPP3, MARCHF3, INPP1, TMEM229A, S100A4, MGP, VASP, ARHGAP21, CD44, SSH2, MAN2B1, ZYX, MYLK, PECAM1, RHBDL2, CAVIN1, THRB, KIF18A, ZNF572, MMP2, TMEM260, SPAG5, PC, ZFP36L1, KHK, TPI1, TACC3, CRIPT, MLXIP, NGLY1, KIFC3, MIS18A, GLS, TRIP13, CPD, PPP1R1B, CDCA8, NKD2, SLC25A24, TNFSF12, FAH, TEAD4, PRELID3B, KIF13A, ASPM, SULT1A3, CAVIN2, AJUBA, F2RL2, PENK, TBC1D2B, PPFIBP1, ABRACL, FOXO1, SELENBP1, FBXL7, LAMB1, TNFAIP1, TMEM26, RSU1, TUFT1, DDX39A, HIF1A, TBL2, EXTL2, CYGB, MYL6, WSB2, ALKBH2, CIDEA, PDE4B, LETMD1, FST, MPRIP, IL18, POLM, PRKAR2B, GCLC, WDFY1, SNX18, RAP2C, GPR85, LPCAT2, HRAS, HMG20B, NDUFB1, ATAD2, HSCB, ECH1, PTTG1, FN3K, CEBPD, CAPN10, OGN, SLPI, NEDD1, LCN2, SNX10, TMEM220, STK17A, AMIGO2, SLC48A1, PPP1R14A, CEACAM1, NUMBL, ABCG2, MCM4, ATP1B1, SMIM13, MEIS1, SKIL, VLDLR
Column: 40104_2018_292_MOESM3_ESM.xlsx-DE_mRNAs-Unnamed_11
Caption: A total of 16192 mRNAs, 5615 lncRNAs, and 862**3**  List of differentially expressed (DE) genes for D2 vs D0. Gene ID, fold change, gene name, biotype, and position of differentially expressed mRNAs, lncRNAs, and circRNAs between D2 versus D0. (XLSX 345 kb)

Genes (414): HELLS, HAGHL, RRM2, TUBA4A, WFDC1, ANXA8, ARHGAP42, NUP62CL, IRS1, CCN2, SLPI, SGO2, GDF15, DNAJB9, CEP55, MYBL2, TSTD1, PPP2R2A, SLC2A1, COL14A1, POLE, PIMREG, GPAT3, ACTG2, MCM5, SANBR, PSMC3IP, DUSP4, CD36, PRC1, ARHGAP18, FABP3, PGLYRP2, MAL2, LAMA2, VRK1, ORC1, LRSAM1, KIF2C, MATN4, DDAH1, ELOVL6, CPNE2, OPHN1, NIM1K, CHEK1, BARD1, ALDOC, PEX11A, ATAD5, ARHGAP11A, MTBP, KIF20A, CHI3L1, FST, NADSYN1, SMAD7, COL17A1, RETSAT, TMSB15A, ITGBL1, CENPT, DLGAP5, KIF20B, SPC24, PYGL, RANGAP1, TK1, APOE, KRT6A, FABP5, TUFT1, CPM, NEK2, ADD3, LMNB1, CCL19, SPP1, AGPAT1, COL15A1, CHD5, ANKRD23, SPAG5, HMGCS1, FRMD6, ITGA7, EFNB1, CHAF1B, ERO1B, ENDOD1, DBI, SULT1A3, MMS22L, IL6, DGAT2, NAT14, KIF23, THRB, NCAPD2, ELOVL7, PC, TGFB2, PERP, CENPU, HSBP1L1, ACLY, ACSL1, SNAI1, ACER2, CKAP2, CDKN2C, SFRP4, CALCRL, MND1, ELOVL5, MCM10, SSH2, ADIRF, PLIN1, MCM2, PCLAF, KIF18A, KIF22, SLC2A4, BMPER, HAPLN3, FMOD, EFHD2, ESCO2, LIPE, VCAM1, SNCG, CHAF1A, SLC37A4, INCENP, PRR13, RACGAP1, ACE2, COL5A3, KIFC1, SCD, CCNB2, GPR157, F11R, SFRP5, ABCB1, SRPX, SFN, LENG8, LOXL3, EPM2A, GPRC5B, GPD1, ADAMTS18, TLR3, PCNA, CENATAC, MCCC1, NREP, DES, NET1, C7, APOA1, SGO1, AACS, CIP2A, STK39, PRR11, CASP2, SCARB1, HMMR, DYNC1I1, COTL1, F3, SIK2, UBE2C, KAZALD1, SPDL1, PTX3, ACACA, UCHL1, LPAR1, GYS1, GPX3, CKS2, AURKA, ANLN, CHCHD10, ELN, APEX2, CACHD1, RPS29, PLK4, SOCS2, KLB, TPX2, C1QTNF3, FBXO5, NDC80, OTULINL, LTBP2, NID2, RAD54B, GMIP, CAVIN2, LTB, AGT, POMC, SLC6A9, CKB, CCNF, CXXC5, ATP10A, NAF1, KIF4A, SKA1, ZFP36L2, OPLAH, THBS3, MTUS1, CDCA3, PTTG1, SLC5A6, CGREF1, RGS2, ITGB3, ENPP2, SELENBP1, ATAD2, ACAA1, SMC4, TOP2A, ZNF367, MED24, ENDOG, DIAPH3, TMEM255A, LPL, CENPO, CLSPN, RAMP1, CIART, MIS18A, CDC45, NCAPH, PPARA, DTL, DSC3, GINS4, CDCA7, SMTN, LIPA, PLXND1, TRARG1, S100A10, ADAM19, ADAMTS20, ASF1B, TM4SF1, UNC119, ASPM, ME1, CISH, SF3A2, CENPL, ASPA, STX11, PIM1, ADIPOQ, MKX, SST, INHBE, CENPE, APCDD1, VEGFB, EEPD1, CEP152, PMEPA1, LOXL4, SRPX2, NEIL3, LMCD1, MGLL, GINS1, SLC38A1, ZCCHC2, MYL6B, MELK, TLNRD1, ERCC6L, E2F1, NCAPG2, TRIM63, FCN2, NTN1, SACK1D, CRABP1, PPM1H, NUF2, MCM4, CENPF, TRIP13, POSTN, POLE2, ALDH1A3, ACSS2, PDE3B, UHRF1, HMGB2, C1QC, FLVCR2, IMPA2, CCNE2, COL27A1, CENPN, CDK1, ADIG, CCNB1, SPC25, SHCBP1, RPIA, ZNF592, CEACAM1, IZUMO4, WNT5B, MASTL, CDC25C, C1QTNF2, KIF11, CDCA8, DDIAS, TECR, SYBU, CCNA2, MGP, KNL1, GGT1, KNTC1, OTUB2, NCAPG, SLC5A3, ADH1C, RAD51, NUPR1, BUB1, FUS, WNT9A, PNPLA2, ATF5, DNMT1, PLAAT3, WDR25, FABP4, SLC16A2, RHOJ, PRR5L, HACD2, LIMD1, PCIF1, CHAC1, SELENOW, JAG1, FANCD2, GTSE1, BUB1B, CDS2, MFAP5, MCM3, PDE3A, RAD51AP1, COL11A1, FASN, TMEM86A, FANCI, GHR, POLD1, OCIAD2, DEPDC1, DUSP5, PLSCR3, KIF15, CIDEA, S100A4, AQP3, C1QA, ACO1, HAUS5, PRKAR2B, KCNE4, GREM1, SMC2, SMAD3, THRSP, TTK, CDC42EP3, CBR1, SNTB1, TACC3, PPP1R1B, CYB561, FBLN7, ZNF774, PBK, PALM2AKAP2, APBA3, RDH16, HDHD3, SH3PXD2A, ZNF608, SEC14L2, TCF19, CDC20, TSLIG3C, IL33
Column: 40104_2018_292_MOESM4_ESM.xlsx-DE_mRNAs-Unnamed_11
Caption: 16192 mRNAs, 5615 lncRNAs, and 8623 circRNAs were obtained from four stages (D0, D2, D**4**)  List of differentially expressed (DE) genes for D4 vs D2. Gene ID, fold change, gene name, biotype, and position of differentially expressed mRNAs, lncRNAs, and circRNAs between D4 versus D2. (XLSX 167 kb)

Genes (15): CCND1, HPRT1, CEBPA, FABP4, PPIA, SCD, ELOVL6, RPLP0, PLIN1, ARPC2, ARPC3, PPARG, ATF3, IL11, CCNA2
Column: 40104_2018_292_MOESM1_ESM.xlsx-Primers_for_mRNAs-Additional_file_1_Primers_of_quantitative_real-time_RT-PCR_Primers_of_quantitative_real-time_RT-PCR_for_12_DE_mRNAs
Caption: Primers used in quantitative real-time RT-PCR (qRT-PCR) were listed in Additional file **1**  Primers of quantitative real-time RT-PCR. (XLSX 71 kb)

Paper: PMC6211446 (part 2 of 2)
